Paper: PMC11947124 (part 1 of 6)
Gene lists read by software from the paper's tables and supplementary files (Rummagene). Names were converted to human gene symbols, whatever the organism studied; row order is not kept.

Column: 41419_2025_7562_MOESM1_ESM.docx-7-target_name
Genes (18): BMERB1, C2CD5, CC2D2A, CD46, ENY2, HNRNPH1, HSPA1B, MAPKAPK5, PFKFB2, PHF6, PIGO, PRDX2, RABL6, SHD, SSH1, STING1, SYS1, TAF15

Column: 41419_2025_7562_MOESM1_ESM.docx-9-ENSG00000273299; 41419_2025_7562_MOESM1_ESM.docx-9-CTB-13L3_1
Genes (31): ASB4, ATF2, BBS1, CEP78, DDX19B, DKKL1, EFNA4, EIF4E1B, EIF4E2, EXOSC5, FAM216A, HNRNPA2B1, KANK2, LCN1, MAN2A2, NPTN, PAQR7, PCYT2, PGBDF, PHETA1, PPP4R3A, RPS21, SLC75A1, SPIB, STK25, TARDBP, TNNT1, TOP1, UBE2H, XIAP, ZNF69

Column: 41419_2025_7562_MOESM1_ESM.docx-11-ENSG00000262660
Genes (36): API5, ATG101, ATP5PF, CD164, COMMD4, CPN2, CRACR2A, CTPS2, FBXO28, FKBP9, GDAP1, GDPD5, GRIN3B, KCNA7, LETM2, MANEA, MAPRE3, MSL1, MYO15B, NARS2, NSMCE2, PCBP4, PCSK4, PEA15, PGM2, RARS1, RPS29, SAE1, SLC7A7, SNRPA, ST3GAL5, TADA2B, THTPA, TSPAN1, ZNF559, ZNF721

Column: 41419_2025_7562_MOESM1_ESM.docx-11-SLC25A10
Genes (35): ATG101, ATP5PF, CD164, COMMD4, CPN2, CRACR2A, CTPS2, FBXO28, FKBP9, GDAP1, GDPD5, GRIN3B, KCNA7, LETM2, MANEA, MAPRE3, MSL1, MYO15B, NARS2, NSMCE2, PCBP4, PCSK4, PEA15, PGM2, RARS1, RPS29, SAE1, SLC7A7, SNRPA, ST3GAL5, TADA2B, THTPA, TSPAN1, ZNF559, ZNF721

Column: 41419_2025_7562_MOESM1_ESM.docx-12-ENSG00000106948
Genes (31): ANGPTL6, AP1G1, ARL4A, ATP6V1H, BPHL, CMTR2, COMMD5, CSF3R, CYB561A3, DPF1, DZIP1L, EIF3G, G6PC3, GNE, GSTZ1, H2AZ1, ING3, KLHL28, LMNB2, LZTR1, MAN2B2, MCRS1, MRM1, MRPL34, NDUFAB1, PDIA4, RTL9, WASHC2A, WDR81, ZNF296, ZNF347

Column: 41419_2025_7562_MOESM1_ESM.docx-12-AKNA
Genes (29): ANGPTL6, AP1G1, ARL4A, ATP6V1H, BPHL, CMTR2, COMMD5, CSF3R, CYB561A3, DPF1, DZIP1L, G6PC3, GNE, GSTZ1, H2AZ1, ING3, KLHL28, LMNB2, LZTR1, MAN2B2, MCRS1, MRM1, MRPL34, NDUFAB1, PDIA4, RTL9, WDR81, ZNF296, ZNF347

Column: 41419_2025_7562_MOESM1_ESM.docx-13-ENSG00000070010; 41419_2025_7562_MOESM1_ESM.docx-13-UFD1L
Genes (35): ANKRD9, BATF2, BLMH, CIAO2A, EAF2, ERAL1, EXOC7, H2BC14, HCN2, IRAK2, ITPKA, JMJD6, LIPT1, MAGED2, MED15, MESD, MYOC, NHP2, PDZD7, PGAP6, PHC2, PLEKHA3, RBM28, RIC8B, SACM1L, SCARB2, SLC44A1, SNRPD2, TAF13, TMOD3, UBL5, ZBTB47, ZNF226, ZNF3, ZNF419

Column: 41419_2025_7562_MOESM1_ESM.docx-14-ENSG00000253043; 41419_2025_7562_MOESM1_ESM.docx-14-RNU7-181P
Genes (30): ADGRE2, APTX, COX7C, CYGB, DOCK4, EPC2, FAM110D, FLVCR2, GALNT18, GTPBP10, HMGA1, KLF2, KRABD1, LCNL1, NEB, PANX1, PIGY, PPP1R13L, PRCC, PREP, PSMD11, RUFY2, SEL1L, SERF2, SLC30A1, SLFN14, SWI5, TRPC1, TTLL13, ZNF558

Column: 41419_2025_7562_MOESM1_ESM.docx-15-ENSG00000265100
Genes (29): ANAPC11, BRPF1, CTTNBP2, DNAJC25-GNG10, EFHD1, EMC8, MAN1B1, MAP3K4, MARS1, MTFR1L, MYC, NFU1, NUP155, PCGF3, PDS5A, POP4, RANBP2, RPL15, SMAP2, STRA8, SUPT20H, TMEM41A, TRMT61A, UBAP2L, UFSP2, USP34, ZNF384, ZNF449, ZNF584

Column: 41419_2025_7562_MOESM1_ESM.docx-15-RP11-147L13_2
Genes (28): ANAPC11, BRPF1, CLN3, CTTNBP2, EFHD1, EMC8, MAN1B1, MAP3K4, MTFR1L, MYC, NFU1, NUP155, PCGF3, PDS5A, POP4, RANBP2, RPL15, SMAP2, STRA8, SUPT20H, TMEM41A, TRMT61A, UBAP2L, UFSP2, USP34, ZNF384, ZNF449, ZNF584

Column: 41419_2025_7562_MOESM1_ESM.docx-16-ENSG00000254779
Genes (28): ARHGAP27, C1orf159, CHPF2, CIP2A, CPPED1, CYRIB, DPY19L4, DYNLT3, GFER, HOXA3, IER2, ISOC1, LAMC1, MFAP1, MTPN, PKMYT1, POLM, PRR14L, PSMG4, PWWP3A, RPL37, SLC39A11, SOCS7, SPAST, TARBP1, TMIGD2, UPF3A, VPS9D1

Column: 41419_2025_7562_MOESM1_ESM.docx-16-EGLN1P1
Genes (27): ARHGAP27, C1orf159, CHPF2, CIP2A, CPPED1, CYRIB, DPY19L4, DYNLT3, GFER, HOXA3, IER2, ISOC1, LAMC1, MFAP1, MTPN, PKMYT1, POLM, PRR14L, PSMG4, RPL37, SLC39A11, SOCS7, SPAST, TARBP1, TMIGD2, UPF3A, VPS9D1

Column: 41419_2025_7562_MOESM1_ESM.docx-17-ENSG00000217130
Genes (30): AAMDC, ADAMTS4, AMT, ASF1A, BORCS7, C1orf52, CFAP298-TCP10L, CMC4, EFNA2, H2AC11, HAGH, ING4, KCNH4, KIFBP, MAP1S, MARCKSL1, MED22, METTL25B, MRPL37, NR1H3, NSUN3, PSMA4, PTPRH, RNF212B, SAMD10, SDF2, SIDT2, SSX2IP, TNRC6B, ZNF891

Column: 41419_2025_7562_MOESM1_ESM.docx-17-RP3-375P9_2
Genes (29): AAMDC, ADAMTS4, AMT, ASF1A, BORCS7, C1orf52, CMC4, EFNA2, H2AC11, HAGH, ING4, KCNH4, KIFBP, MAP1S, MARCKSL1, MED22, METTL25B, MRPL37, NR1H3, NSUN3, PSMA4, PTPRH, RNF212B, SAMD10, SDF2, SIDT2, SSX2IP, TNRC6B, ZNF891

Column: 41419_2025_7562_MOESM1_ESM.docx-18-ENSG00000108256
Genes (29): CDCA5, CELSR1, CEP57L1, CYB5R4, DHCR24, FOXP4, GTF2H3, INTS2, IQUB, ITGA10, KLF10, LACTB, LAMB1, PERM1, PGBD5, PIP5K1A, RBBP5, RECQL, RHPN2, RNF25, SEMA6C, SLC2A4RG, SLF1, STXBP5, SYNGR3, UBE2N, VPS72, ZDHHC12, ZNF816-ZNF321P

Column: 41419_2025_7562_MOESM1_ESM.docx-18-NUFIP2
Genes (28): CDCA5, CELSR1, CEP57L1, CYB5R4, DHCR24, FOXP4, GTF2H3, INTS2, IQUB, ITGA10, KLF10, LACTB, LAMB1, PERM1, PGBD5, PIP5K1A, RBBP5, RECQL, RHPN2, RNF25, SEMA6C, SLC2A4RG, SLF1, STXBP5, SYNGR3, UBE2N, VPS72, ZDHHC12

Column: 41419_2025_7562_MOESM1_ESM.docx-19-ENSG00000163682
Genes (28): ANPEP, BIRC5, CEP104, CLK3, CSNK1A1, CTDNEP1, DEF8, H4C1, HACD3, IMP3, KXD1, LIMA1, LRP10, METTL18, MINDY2, PPIA, PSMA1, RAX2, SAXO6, SLC29A1, SLC4A1AP, SNAPC2, SPAG4, TM2D1, TRIM32, TSLIG3C, ZFAND2A, ZNF395

Column: 41419_2025_7562_MOESM1_ESM.docx-19-RPL9
Genes (27): ANPEP, BIRC5, CEP104, CLK3, CSNK1A1, CTDNEP1, DEF8, HACD3, IMP3, KXD1, LIMA1, LRP10, METTL18, MINDY2, PPIA, PSMA1, RAX2, SAXO6, SLC29A1, SLC4A1AP, SNAPC2, SPAG4, TM2D1, TRIM32, TSLIG3C, ZFAND2A, ZNF395

Column: 41419_2025_7562_MOESM1_ESM.docx-20-ENSG00000006634; 41419_2025_7562_MOESM1_ESM.docx-20-DBF4
Genes (33): ABHD17A, AQP2, CCDC136, CCDC7, CD19, CHMP2A, COPS7A, CREB3, ECD, FBL, HACE1, JADE2, KCNAB2, KLF16, LIAS, MAK16, MRPS14, NDUFV3, NMRAL1, NOTCH1, ODAD1, PNPO, PPP1R8, PRELID1, PRSS41, RFX3, RPS6KA5, SERAC1, STPG1, TENT2, VWA7, VWA8, WDR25

Column: 41419_2025_7562_MOESM1_ESM.docx-21-ENSG00000083123
Genes (28): ARMCX6, ATP13A1, BUD31, CENPK, HDAC11, IPO13, LCK, MYSM1, NACA, NUCKS1, OST4, PKD1, POGZ, POLR2E, POLR3B, PPDPF, PXMP4, RHOF, SLC12A4, SLC26A11, SMIM29, TFAM, TMEM18, TMX1, WDR31, WDR47, YTHDF2, ZC4H2

Column: 41419_2025_7562_MOESM1_ESM.docx-21-BCKDHB
Genes (29): ARMCX6, ATP13A1, BUD31, CENPK, HDAC11, IPO13, LCK, MYSM1, NACA, NUCKS1, OST4, PKD1, POGZ, POLR2E, POLR3B, PPDPF, PXMP4, RHOF, SDHD, SLC12A4, SLC26A11, SMIM29, TFAM, TMEM18, TMX1, WDR31, WDR47, YTHDF2, ZC4H2

Column: 41419_2025_7562_MOESM1_ESM.docx-22-ENSG00000170542; 41419_2025_7562_MOESM1_ESM.docx-22-SERPINB9
Genes (34): ABCB10, ANKRD13A, ARSK, BCAN, COPA, COPS4, CYP46A1, DPM3, EEF1A1, JAG2, KLHL22, LARP7, LMAN2, MAF1, MED23, MLLT10, MMS19, MTRF1L, NEDD1, NR1D2, OSBPL8, PLXNB1, RAN, RNF123, RNF217, SLC26A2, STAT1, SYNCRIP, SYNE1, TAOK2, TMEM248, TYRO3, UIMC1, UTS2R

Column: 41419_2025_7562_MOESM1_ESM.docx-23-EEA1
Genes (25): AK9, BOD1L1, C6orf141, CCDC3, DHX15, DIABLO, FER1L5, FUNDC2, GTSE1, HECTD3, ITGB6, LRRC28, PFKFB1, POLR2M, RNPS1, RWDD1, SFXN1, SLC25A27, SLC8A2, TLE2, TMEM38B, TTC27, USP5, ZNF736, ZNF850

Column: 41419_2025_7562_MOESM1_ESM.docx-24-ENSG00000252671
Genes (33): ABCC12, ABLIM2, ATP6V1C1, C8G, CHIC2, CHMP4A, CXorf38, DUSP12, EDEM2, EFTUD2, ELAC1, FAM120AOS, GET3, GPBP1, H4C2, MDGA1, MTCH2, MTTP, NDUFS4, OSGIN1, PILRB, PIP4P2, RPL22L1, RUFY3, SAR1B, SCMH1, SPACDR, SPTBN2, SULT1A1, TEFM, ZBTB24, ZC3HAV1, ZNF787

Column: 41419_2025_7562_MOESM1_ESM.docx-24-Y_RNA
Genes (32): ABCC12, ABLIM2, ATP6V1C1, C8G, CHIC2, CHMP4A, CXorf38, DUSP12, EDEM2, EFTUD2, FAM120AOS, GET3, GPBP1, H4C2, MDGA1, MTCH2, MTTP, NDUFS4, OSGIN1, PILRB, PIP4P2, RPL22L1, RUFY3, SAR1B, SCMH1, SPACDR, SPTBN2, SULT1A1, TEFM, ZBTB24, ZC3HAV1, ZNF787

Column: 41419_2025_7562_MOESM1_ESM.docx-25-ENSG00000125484; 41419_2025_7562_MOESM1_ESM.docx-25-GTF3C4
Genes (28): AOC2, ARL6IP4, ATP5MC1, CFAP54, CYP21A2, DMPK, DPEP2NB, FAM229B, GCH1, ING1, KDM1B, KDM4A, NCAPH2, NLGN3, P2RX6, RALGDS, REC8, SBDS, SH3BP2, SP3, TAOK3, TIMM29, TMEM64, TSEN34, USP36, USP45, VAC14, ZHX1

Column: 41419_2025_7562_MOESM1_ESM.docx-26-ENSG00000130307
Genes (31): CEACAM16, CFAP57, COL16A1, COMMD7, CTR9, DFFA, EIF5A2, ELOC, FBXO21, FBXW7, FGF11, GATA1, GID8, GPATCH11, IARS2, IFI16, MAST1, MLF2, MRPS18C, PGC, POLG2, PRDX3, PRPF18, RABGGTA, RASSF1, RNF138, RTF2, TMED1, TUBD1, UQCRHL, VPS33A

Column: 41419_2025_7562_MOESM1_ESM.docx-26-USHBP1
Genes (31): CEACAM16, CFAP57, COL16A1, COMMD7, CTR9, DFFA, EIF5A2, ELOC, FBXO21, FBXW7, FGF11, GATA1, GID8, GPATCH11, IARS2, IFI16, MAST1, MRPS18C, PGC, POLG2, PRDX3, PRPF18, RABGGTA, RASSF1, RNF138, RTF2, TMED1, TUBD1, UBXN6, UQCRHL, VPS33A

Column: 41419_2025_7562_MOESM1_ESM.docx-27-ENSG00000274428
Genes (34): ADRM1, BDH1, C12orf76, CBX8, DCTPP1, FAM193B, FARS2, FZR1, GMPR, GSN, IKZF5, INTS14, IQCK, KMT5B, KRTCAP3, LMO4, LSM12, MAPKAPK2, MVB12A, MXRA8, NDUFS1, NSA2, PLEKHA2, RANBP6, RRP1B, SELENOS, TCAP, THBS4, TMEM239, TRIM68, USP51, ZNF33A, ZNF561, ZNF607

Column: 41419_2025_7562_MOESM1_ESM.docx-27-U1
Genes (33): ADRM1, BDH1, C12orf76, CBX8, DCTPP1, FAM193B, FARS2, FZR1, GMPR, GSN, IKZF5, INTS14, IQCK, KMT5B, KRTCAP3, LMO4, LSM12, MAPKAPK2, MVB12A, MXRA8, NDUFS1, NSA2, PLEKHA2, RANBP6, RRP1B, TCAP, THBS4, TMEM239, TRIM68, USP51, ZNF33A, ZNF561, ZNF607

Column: 41419_2025_7562_MOESM1_ESM.docx-30-ENSG00000088543
Genes (28): ABRAXAS1, BTBD18, CATSPER1, GALP, GTPBP4, IFT52, MCPH1, MTERF1, MUC4, MYL6, MYO18A, NAPG, NUP50, PACC1, PIGZ, PPCDC, PPP2R5D, PRPF3, RANGAP1, SLC17A5, SMC6, THEM4, TIMMDC1, UNC119, USP54, WDR44, ZNF442, ZNF776

Column: 41419_2025_7562_MOESM1_ESM.docx-30-C3orf18
Genes (28): ABRAXAS1, BTBD18, CATSPER1, GALP, GTPBP4, IFT52, MCPH1, MTERF1, MUC4, MYL6, MYO18A, NAPG, NUP50, PACC1, PIGZ, PPCDC, PPP2R5D, PRPF3, RANGAP1, SLC17A5, SMC6, THEM4, TIMMDC1, USP54, WDR44, ZNF117, ZNF442, ZNF776

Column: 41419_2025_7562_MOESM1_ESM.docx-31-ENSG00000162302; 41419_2025_7562_MOESM1_ESM.docx-31-RPS6KA4
Genes (26): ARID3A, ARL2BP, BLVRB, BRF1, CALM2, CCDC88B, COTL1, DYNC2LI1, DYRK2, FANCD2, FER, GARIN1A, GMEB1, HEPH, HSF1, KANSL3, KIF1B, MCEE, MERTK, NCR3LG1, NDUFAF6, ORC5, SELPLG, UNC13A, WDSUB1, WHR1

Column: 41419_2025_7562_MOESM1_ESM.docx-32-ENSG00000105370; 41419_2025_7562_MOESM1_ESM.docx-32-LIM2
Genes (34): AKAP19, ANKRD40, ANKRD50, C15orf61, CACNB1, CEP250, CIMIP5, CITED2, COQ5, CUTA, DCTN4, DIP2B, FAM111A, GALC, GPR32, HSPA4L, IL1R1, LASP1, MAP1LC3C, MRPL33, NFS1, OTOF, PI16, PPP2R5A, PTBP1, PTX4, RAB30, RAB3IP, RAD50, RPL18, STAT5B, VPS54, WDR46, ZNF212

Column: 41419_2025_7562_MOESM1_ESM.docx-33-ENSG00000280046; 41419_2025_7562_MOESM1_ESM.docx-33-RP11-1099M24_6
Genes (35): ATP10D, C7orf25, CAPN15, CHCHD4, DHH, DHRS12, DNAI7, EHHADH, FARSB, FMR1, FNDC5, FUT7, GUF1, LAMP1, LTK, MLKL, MSH4, MXRA7, NAA38, OXSM, PARP1, PTGER1, QRICH2, RBFA, RNF40, SP1, SRMS, SSR1, TAF6L, TARS1, TICAM2, TRIM58, YY1, ZC2HC1C, ZNF668

Column: 41419_2025_7562_MOESM1_ESM.docx-34-ENSG00000273712
Genes (31): ALG9, AP2B1, ATP7B, CCDC27, CLOCK, CLU, CXCL3, EFNA4-EFNA3, FBXO15, GRAMD1A, HPD, IGFLR1, LETMD1, LRG1, LUZP1, MMP14, NCDN, NFAT5, NSMCE3, PIGL, RBM33, RNGTT, RPS10, TERF2IP, TET2, TNFRSF21, TREM1, TTK, UBE2D1, YWHAB, ZNF324

Column: 41419_2025_7562_MOESM1_ESM.docx-34-RP5-874C20_7
Genes (30): ALG9, AP2B1, ATP7B, CCDC27, CLOCK, CLU, CXCL3, FBXO15, GRAMD1A, HPD, IGFLR1, LETMD1, LRG1, LUZP1, MMP14, NCDN, NFAT5, NSMCE3, PIGL, RBM33, RNGTT, RPS10, TERF2IP, TET2, TNFRSF21, TREM1, TTK, UBE2D1, YWHAB, ZNF324

Column: 41419_2025_7562_MOESM1_ESM.docx-35-ENSG00000201749
Genes (30): CCDC91, DAB1, DENND4B, DPY19L1, EIF2S2, GADD45GIP1, HES5, HSPE1, HYLS1, KDM2A, MCU, MFSD6, MRPL12, MT2A, MTHFD2L, NPHS1, NRCAM, PANK3, PFDN5, RGS16, RNF26, SET, SNCG, SNRPB, STK17B, TELO2, TENT5B, TUBE1, ZNF404, ZNF777

Column: 41419_2025_7562_MOESM1_ESM.docx-35-Y_RNA
Genes (32): CCDC91, DAB1, DENND4B, DPY19L1, EIF2S2, GADD45GIP1, HES5, HSPE1, HYLS1, KDM2A, MCU, MFSD6, MRPL12, MT2A, MTHFD2L, NPHS1, NRCAM, PANK3, PFDN5, RGS16, RNF26, SET, SLC30A4-AS1, SNCG, SNRPB, STK17B, STK3, TELO2, TENT5B, TUBE1, ZNF404, ZNF777

Column: 41419_2025_7562_MOESM1_ESM.docx-36-ENSG00000212388
Genes (33): CENATAC, CENPX, CLDN15, COX15, CTTN, DENND1B, FBXW2, GGT6, GLIS2, HMGCL, IFT70A, ITGA7, KDELR2, LPIN2, LUC7L, MACF1, NCAN, NDC80, NSMCE1, ODAD3, PPARGC1B, PTDSS1, PTK2B, RPS2, SEPTIN4, SERHL2, SNRNP70, STRN4, TRAM1, UBXN2A, ZNF202, ZNF805, ZZEF1

Column: 41419_2025_7562_MOESM1_ESM.docx-36-RNU6-796P
Genes (32): CENATAC, CLDN15, COX15, CTTN, DENND1B, FBXW2, GGT6, GLIS2, HMGCL, IFT70A, ITGA7, KDELR2, LPIN2, LUC7L, MACF1, NCAN, NDC80, NSMCE1, ODAD3, PPARGC1B, PTDSS1, PTK2B, RPS2, SEPTIN4, SERHL2, SNRNP70, STRN4, TRAM1, UBXN2A, ZNF202, ZNF805, ZZEF1

Column: 41419_2025_7562_MOESM1_ESM.docx-38-ENSG00000205639
Genes (31): ALS2, C1orf50, CEP57, CFAP157, COQ10B, CRLF1, DIS3L2, GAS2L2, GFAP, GFUS, GPR3, GSTP1, LRATD2, MRPS16, NBPF9, NME5, PARS2, PLCB2, RARRES2, SCAF1, SEC11A, SFSWAP, SLC17A7, SLC4A9, SNW1, SPRING1, TRIP12, TUBA1C, UBXN2B, VGLL4, ZNF800

Column: 41419_2025_7562_MOESM1_ESM.docx-38-MFSD2B
Genes (30): ALS2, C1orf50, CEP57, CFAP157, COQ10B, CRLF1, DIS3L2, GAS2L2, GFAP, GFUS, GPR3, GSTP1, LRATD2, MRPS16, NBPF9, NME5, PLCB2, RARRES2, SCAF1, SEC11A, SFSWAP, SLC17A7, SLC4A9, SNW1, SPRING1, TRIP12, TUBA1C, UBXN2B, VGLL4, ZNF800

Column: 41419_2025_7562_MOESM1_ESM.docx-39-ENSG00000142534
Genes (26): ARID5A, ASH2L, BUB1, C1orf167, CARMIL2, CDNF, DNM3, FDFT1, FSD2, GPR180, H2BC21, NPIPB15, NUF2, PGBD1, PIK3CD, PPP3CA, RAB35, RAB36, RGS9, SIK2, SLC25A13, SMG6, SUMF1, SUZ12, VTI1A, WDR35

Column: 41419_2025_7562_MOESM1_ESM.docx-40-ENSG00000128000; 41419_2025_7562_MOESM1_ESM.docx-40-ZNF780B
Genes (28): ACAP2, ARHGEF2, BMF, BMPR1A, C1orf54, CDC42EP1, CTBS, CZIB, DNAJC13, EIF4ENIF1, FYCO1, FYN, GPBP1L1, HNRNPA1, MAGEF1, MAOA, MRPS33, NEK3, NEMF, NUP58, PSKH1, RTTN, SLC11A2, SLC35F2, TAF9B, TPD52, UTP6, ZNF396

Column: 41419_2025_7562_MOESM1_ESM.docx-41-ENSG00000268186; 41419_2025_7562_MOESM1_ESM.docx-41-CTC-241F20_4
Genes (26): ADCY9, CENPF, COA1, CPEB4, DHX57, GEN1, HNRNPU, IL5RA, KLF5, LRRC8C, MRPL4, MTMR11, NARS1, NEXN, POLR1B, PRKAA1, PSORS1C2, PTPRA, PTRH1, RECQL4, SH3YL1, SYF2, TMEM37, ZFP41, ZNF649, ZWINT

Column: 41419_2025_7562_MOESM1_ESM.docx-42-ENSG00000197568
Genes (35): ASPH, ASS1, BLVRA, C1GALT1C1, CALCOCO1, CDKN2C, CMSS1, CTSB, EFL1, EIF5B, ELMOD2, FAM162A, GDF9, GP1BA, HADH, KIF2C, KIF9, LYSET, MICB, MT1G, NDRG3, NDUFB5, PEF1, PLD1, POLR3C, PRTN3, PTMS, RAB3B, SHROOM1, SLBP, SMG7, SPI1, TRAPPC8, ZMIZ2, ZNF322

Column: 41419_2025_7562_MOESM1_ESM.docx-42-HHLA3
Genes (34): ASPH, ASS1, BLVRA, C1GALT1C1, CALCOCO1, CDKN2C, CMSS1, CTSB, EIF5B, ELMOD2, FAM162A, GDF9, GP1BA, HADH, KIF2C, KIF9, LYSET, MICB, MT1G, NDRG3, NDUFB5, PEF1, PLD1, POLR3C, PRTN3, PTMS, RAB3B, SHROOM1, SLBP, SMG7, SPI1, TRAPPC8, ZMIZ2, ZNF322

Column: 41419_2025_7562_MOESM1_ESM.docx-43-ENSG00000176714
Genes (30): ADK, AUH, BCL2L11, CDCA3, CDK5RAP1, CNOT10, CYP51A1, DCAF8, EEF1B2, FBXL8, FGFR1, GAMT, MOB3C, MYO1G, NANS, NOP9, ORC2, PHF5A, PHKG1, PIGV, PSMC1, PSTPIP1, PWWP2A, RTL8B, S100PBP, SLC35G6, SMIM10L2A, TIPE2, TNFAIP8, URGCP

Column: 41419_2025_7562_MOESM1_ESM.docx-43-CCDC121
Genes (29): ADK, AUH, BCL2L11, CDCA3, CDK5RAP1, CNOT10, CYP51A1, DCAF8, EEF1B2, FBXL8, FGFR1, GAMT, MOB3C, MYO1G, NANS, NOP9, ORC2, PHF5A, PHKG1, PIGV, PSMC1, PSTPIP1, PWWP2A, RTL8B, S100PBP, SLC35G6, TIPE2, TNFAIP8, URGCP

Column: 41419_2025_7562_MOESM1_ESM.docx-44-ENSG00000067842; 41419_2025_7562_MOESM1_ESM.docx-44-ATP2B3
Genes (29): ADPRS, ANTKMT, ARFIP1, BTG1, CKLF, CSNK1G3, EPN2, FAM161A, FAM24A, GNAI2, HAS3, KIF5A, NECAP1, NME4, NUBP1, PHETA2, PIGR, PNRC2, PRCP, RMND5B, SLAMF9, SNX30, SUN2, TPMT, TRIM47, VEGFB, VPS25, YKT6, ZNF548

Column: 41419_2025_7562_MOESM1_ESM.docx-45-ENSG00000268324
Genes (31): AIF1L, ANKRD36, ATRX, CFAP52, CIT, CMC2, CRYBG2, CYB5R5, DDN, DHX35, GATB, GTF2B, MBOAT7, NAT16, NPAS1, OXLD1, P3H1, PA2G4, PRDM2, PYROXD2, RAB19, RAD51AP2, RAP1GAP, SAYSD1, SDE2, SLC16A11, SLC2A1, STIM2, STPG2, TRIM39, ZNF502

Column: 41419_2025_7562_MOESM1_ESM.docx-45-LRRC2-AS1
Genes (32): AIF1L, ANKRD36, ATRX, CFAP52, CIT, CMC2, CRYBG2, CYB5R5, DDN, DHX35, GATB, GTF2B, MBOAT7, NAT16, NPAS1, OSTCP2, OXLD1, P3H1, PA2G4, PRDM2, PYROXD2, RAB19, RAD51AP2, RAP1GAP, SAYSD1, SDE2, SLC16A11, SLC2A1, STIM2, STPG2, TRIM39, ZNF502

Column: 41419_2025_7562_MOESM1_ESM.docx-46-ENSG00000271855_ENSG00000111642_ENSG00000245112
Genes (27): AGPAT5, AIRIM, ANKRD28, C17orf114, C22orf15, CAPZA1, CCNE2, CHURC1, CLTCL1, CNPPD1, DHRS7B, FCRL6, FGFR1OP2, GNG7, IRF2BP2, KDM8, MBTD1, MPRIP, PDRG1, PPIL3, PTER, RAB11FIP3, TMEM243, TPST1, UBL4A, ZMAT2, ZNF778

Column: 41419_2025_7562_MOESM1_ESM.docx-46-RP11-214N9_1_CHD4_SMARCA5-_AS1
Genes (26): AGPAT5, AIRIM, ANKRD28, C22orf15, CAPZA1, CCNE2, CHURC1, CLTCL1, CNPPD1, DHRS7B, FCRL6, FGFR1OP2, GNG7, IRF2BP2, KDM8, MBTD1, MPRIP, PDRG1, PPIL3, PTER, RAB11FIP3, TMEM243, TPST1, UBL4A, ZMAT2, ZNF778

Column: 41419_2025_7562_MOESM1_ESM.docx-47-ENSG00000137288
Genes (33): ACOX1, ANKRD23, ATP6V0A1, BTN3A3, CCND1, DDIT4, EEF1AKMT2, ENOPH1, FANK1, GLMP, GTF3C3, HR, LMNTD2, MACROD1, MAD2L1, MAEA, MAP3K3, OGG1, PISD, RAE1, RTN4, SEC31A, SIKE1, SUMO3, TGFBR3, TMEM256, TRMT11, TTLL11, USP42, VWCE, XRCC4, ZNF416, ZNF48

Column: 41419_2025_7562_MOESM1_ESM.docx-47-UQCC2
Genes (32): ACOX1, ANKRD23, ATP6V0A1, BTN3A3, CCND1, DDIT4, EEF1AKMT2, ENOPH1, FANK1, GLMP, GTF3C3, LMNTD2, MACROD1, MAD2L1, MAEA, MAP3K3, OGG1, PISD, RAE1, RTN4, SEC31A, SIKE1, SUMO3, TGFBR3, TMEM256, TRMT11, TTLL11, USP42, VWCE, XRCC4, ZNF416, ZNF48

Column: 41419_2025_7562_MOESM1_ESM.docx-48-ENSG00000199866
Genes (28): ARHGEF10, ARMC7, CD247, CHD2, DDX19A, EIF5A, FLVCR1, GRAPL, GRK1, HIVEP1, KATNA1, LOC441239, LSM5, NABP1, NFE2, NR3C2, NXPH3, PCBD1, PLEKHA8, PLSCR1, RBM11, RCCD1, RPS6KA2, SH3BGRL3, SLC2A11, SRP68, TGFB1I1, TMLHE

Column: 41419_2025_7562_MOESM1_ESM.docx-48-Y_RNA
Genes (27): ARHGEF10, ARMC7, CD247, CHD2, DDX19A, EIF5A, FLVCR1, GRAPL, GRK1, HIVEP1, KATNA1, LSM5, NABP1, NFE2, NR3C2, NXPH3, PCBD1, PLEKHA8, PLSCR1, RBM11, RCCD1, RPS6KA2, SH3BGRL3, SLC2A11, SRP68, TGFB1I1, TMLHE

Column: 41419_2025_7562_MOESM1_ESM.docx-49-ENSG00000261697
Genes (31): ATP5MC2, ATXN3, ATXN7L1, BAIAP2, CALR3, CARNMT1, CNOT4, FNDC7, GNG8, H1-2, JAG1, KANK1, KCTD14, LHFPL2, MACROH2A1, NUDT15, PYCR2, RAP2A, RC3H1, SDHAF1, SEM1, SOX6, SUB1, TGFB2, TMEM259, TRIM16, TSLP, UBAC1, WNT8B, ZC3H11A, ZFC3H1

Column: 41419_2025_7562_MOESM1_ESM.docx-49-RP11-178L8_5
Genes (30): ATP5MC2, ATXN3, ATXN7L1, BAIAP2, CALR3, CARNMT1, CNOT4, FNDC7, GNG8, H1-2, JAG1, KANK1, KCTD14, LHFPL2, MACROH2A1, NUDT15, PYCR2, RAP2A, RC3H1, SDHAF1, SOX6, SUB1, TGFB2, TMEM259, TRIM16, TSLP, UBAC1, WNT8B, ZC3H11A, ZFC3H1

Column: 41419_2025_7562_MOESM1_ESM.docx-50-ENSG00000188021
Genes (34): ABCA7, AGAP3, ALKBH6, ARL15, ATAD3C, ATG3, CD320, CHD9, CLNS1A, CYC1, DXO, GAB3, HDDC3, HIGD2A, IGSF22, KAZN, KHNYN, MAP3K14, MAP7D3, MCOLN1, MRTFB, NONO, PIH1D2, PLXNB2, PPP6C, RFC5, RNF168, RPL36A-HNRNPH2, SETX, STX3, TFIP11, TNPO3, UBN1, ZNF564

Column: 41419_2025_7562_MOESM1_ESM.docx-50-UBQLN2
Genes (32): ABCA7, AGAP3, ALKBH6, ARL15, ATAD3C, ATG3, CD320, CHD9, CLNS1A, CYC1, DXO, GAB3, HDDC3, HIGD2A, IGSF22, KAZN, KHNYN, MAP3K14, MAP7D3, MCOLN1, MRTFB, NONO, PIH1D2, PLXNB2, RFC5, RNF168, SETX, STX3, TFIP11, TNPO3, UBN1, ZNF564

Column: 41419_2025_7562_MOESM1_ESM.docx-51-ENSG00000124257
Genes (37): AGO1, AIMP1, ARL2, ATP5F1C, ATP6V1G2, B3GAT3, COX20, DNAJC19, FAM50A, GARS1, HDHD2, HSBP1, KIRREL2, LDHC, MANEAL, MAST4, METTL25, MRPL22, NDUFA7, PDZD2, PIGA, PPM1B, PPP1R3E, RD3L, REST, RILP, SHMT1, SLC38A2, SLC9A8, STK11IP, TENT5A, TMEM62, TMX4, TTC3, UGGT2, USP47, VAPA

Column: 41419_2025_7562_MOESM1_ESM.docx-51-NEURL2
Genes (36): AGO1, AIMP1, ARL2, ATP5F1C, ATP6V1G2, B3GAT3, COX20, DNAJC19, FAM50A, HDHD2, HSBP1, KIRREL2, LDHC, MANEAL, MAST4, METTL25, MRPL22, NDUFA7, PDZD2, PIGA, PPM1B, PPP1R3E, RD3L, REST, RILP, SHMT1, SLC38A2, SLC9A8, STK11IP, TENT5A, TMEM62, TMX4, TTC3, UGGT2, USP47, VAPA

Column: 41419_2025_7562_MOESM1_ESM.docx-52-ENSG00000009954; 41419_2025_7562_MOESM1_ESM.docx-52-BAZ1B
Genes (27): BNIP5, CACYBP, CCDC9, COX5A, GINM1, ICAM5, ILF2, KHDC4, LGI3, LTB, NFKBID, NUDT19, OMA1, PIGH, PLCH2, PPIP5K2, PRPS1, PRPS2, SEC14L5, SLC45A3, TNPO2, TTL, TTPAL, TYW3, UBE2L3, ZNF300, ZNF808

Column: 41419_2025_7562_MOESM1_ESM.docx-53-ENSG00000071082
Genes (34): ABCD3, ACBD7, ACSL3, AJUBA, ANAPC15, ARHGAP5, BCL2L13, CAMTA1, CCDC77, CDK2, CENPQ, CFAP299, CRTC3, DCXR, EXT2, GNL1, H2BC11, KIFC2, KIN, L2HGDH, LLGL1, LOC127814297, LSR, MANBAL, MISP3, MRNIP, MYMX, NUDT21, PNPLA2, SDAD1, TRIAP1, WDR45, ZBTB17, ZNF215

Column: 41419_2025_7562_MOESM1_ESM.docx-53-RPL31
Genes (31): ABCD3, ACBD7, ACSL3, AJUBA, ANAPC15, ARHGAP5, BCL2L13, CAMTA1, CCDC77, CDK2, CENPQ, CFAP299, CRTC3, DCXR, EXT2, GNL1, H2BC11, KIFC2, KIN, L2HGDH, LLGL1, LSR, MANBAL, MRNIP, NUDT21, PNPLA2, SDAD1, TRIAP1, WDR45, ZBTB17, ZNF215

Column: 41419_2025_7562_MOESM1_ESM.docx-54-ENSG00000162542; 41419_2025_7562_MOESM1_ESM.docx-54-TMCO4
Genes (34): ANO9, APOBEC4, CALY, CES3, COPE, E2F2, EFNA1, ELAVL3, ESD, EVA1B, FOXC2, HDAC10, HDAC7, IFT46, KDM3B, LRRC58, METRN, MICOS10, NIPSNAP3A, NUCB2, PI4KB, PIN1, PRPF40B, RSL24D1, SLC1A4, SLC66A3, TACO1, TMPO, TMUB1, TSHR, TSPAN14, WDR6, ZBTB5, ZKSCAN1

Column: 41419_2025_7562_MOESM1_ESM.docx-55-ENSG00000197409
Genes (29): ABHD12, ACO2, ADAM11, ARRDC1, BHLHE40, C17orf113, DMTF1, GLTPD2, HID1, HIP1R, IMMT, MGAT3, MTERF4, NCOA6, NDUFS8, NKIRAS1, PEX13, RBCK1, RLIG1, SLC26A8, SNAPC1, STAP2, STX17, TARS2, TATDN1, TTC32, UBE2T, VSIR, ZNF512B

Column: 41419_2025_7562_MOESM1_ESM.docx-55-HIST1H3D
Genes (28): ABHD12, ACO2, ADAM11, ARRDC1, BHLHE40, DMTF1, GLTPD2, HID1, HIP1R, IMMT, MGAT3, MTERF4, NCOA6, NDUFS8, NKIRAS1, PEX13, RBCK1, RLIG1, SLC26A8, SNAPC1, STAP2, STX17, TARS2, TATDN1, TTC32, UBE2T, VSIR, ZNF512B

Column: 41419_2025_7562_MOESM1_ESM.docx-56-ENSG00000167863
Genes (31): AIFM1, ANXA5, BACC1, CLTA, CMIP, CPNE6, CTDSPL, FLAD1, GABPB2, GAL3ST4, GCN1, GPR107, H2BC26, HS1BP3, ITGB3BP, KDM4C, LARP1, LMF1, LRRC8D, MATK, NAAA, NLRP1, NUSAP1, P3R3URF, PLA2G6, SIVA1, SURF4, TM2D2, VPS36, ZNF346, ZSCAN32

Column: 41419_2025_7562_MOESM1_ESM.docx-56-ATP5H
Genes (32): AIFM1, ANXA5, BACC1, CLTA, CMIP, CPNE6, CTDSPL, FLAD1, GABPB2, GAL3ST4, GCN1, GPR107, H2BC26, HS1BP3, ITGB3BP, KDM4C, LARP1, LMF1, LRRC8D, MATK, NAAA, NCAPH2, NLRP1, NUSAP1, PLA2G6, SCN4A, SIVA1, SURF4, TM2D2, VPS36, ZNF346, ZSCAN32

Column: 41419_2025_7562_MOESM1_ESM.docx-57-ENSG00000254838; 41419_2025_7562_MOESM1_ESM.docx-57-GVINP1
Genes (32): ACADSB, ACP1, AOC3, APOBEC3C, ARMC9, ARMH1, B9D1, BICRA, CC2D1B, CFAP97, CPT2, CTPS1, DAB2, GEMIN8, GP6, KIF1C, KLHL26, L3HYPDH, MICU2, MME, MTERF3, NAPA, PPIL6, PTPN18, SLC35E3, SMARCE1, SRSF8, TLCD4, TNFSF13, YTHDC1, ZKSCAN5, ZSCAN26

Column: 41419_2025_7562_MOESM1_ESM.docx-58-ENSG00000267344
Genes (28): ABCC5, CA11, CASD1, CDK8, CDYL, CNIH1, DGCR8, DOK7, ENTPD3, FBXO5, GFPT1, GPANK1, MTHFS, NCR3, NECAB3, PHF7, PLEKHO2, PRADC1, PTCH2, RBP1, SNCB, STXBP2, TMEM87B, UBL3, XNDC1N, XPO1, ZNF234, ZNF76

Column: 41419_2025_7562_MOESM1_ESM.docx-58-CTB-39G8_3
Genes (27): ABCC5, CA11, CASD1, CDK8, CDYL, CNIH1, DGCR8, DOK7, ENTPD3, FBXO5, GFPT1, GPANK1, MTHFS, NCR3, NECAB3, PHF7, PLEKHO2, PRADC1, PTCH2, RBP1, SNCB, STXBP2, TMEM87B, UBL3, XPO1, ZNF234, ZNF76

Column: 41419_2025_7562_MOESM1_ESM.docx-59-ENSG00000101460
Genes (34): AK4, ARMC8, ASXL2, CCDC69, CFP, COMP, CRTC1, CTC1, EARS2, GBE1, GLRX2, HMGN2, ISCA2, ITFG2, IVNS1ABP, KPTN, LRPAP1, NFYA, NPM1, PHF3, RGL1, RMP64, RNF34, RUSC2, SACK1H, SCYL3, SETD4, SNRPD1, SP7, TMEM150A, TSSC4, USO1, ZNF184, ZNF699

Column: 41419_2025_7562_MOESM1_ESM.docx-59-MAP1LC3A
Genes (35): AK4, ARMC8, ASXL2, CCDC69, CFP, COMP, CRTC1, CTC1, EARS2, GBE1, GJC1, GLRX2, HMGN2, ISCA2, ITFG2, IVNS1ABP, KPTN, LRPAP1, NFYA, NPM1, PHF3, RGL1, RMP64, RNF34, RUSC2, SACK1H, SCYL3, SETD4, SNRPD1, SP7, TMEM150A, TSSC4, USO1, ZNF184, ZNF699

Column: 41419_2025_7562_MOESM1_ESM.docx-60-ENSG00000273841; 41419_2025_7562_MOESM1_ESM.docx-60-AK6
Genes (27): ACO1, AQP11, ATAD1, BCL2L2, CNIH2, CUEDC2, FAXC, FNBP1, GBF1, HECA, HNRNPF, NUP85, OLA1, PITPNC1, PYCARD, SELENOW, SLC34A1, SMIM7, TBL1X, TMEM165, TMEM192, TMEM209, TMEM238, TNFRSF12A, TSLIG3A, USP8, WDR5B

Column: 41419_2025_7562_MOESM1_ESM.docx-61-ENSG00000177045
Genes (33): ASAP2, ATL1, BANF1, CORO7, CRB3, ENTPD8, FAM168B, GPD1, GRK2, GUCA1B, HADHB, HMGCR, KANSL1L, KAT5, MRPL38, MRPS18A, PABPC4, PEX14, PHIP, POLE3, PVRIG, RANBP1, RPTOR, SGPL1, SLC2A8, SPIRE1, STEAP3, TBCC, TNFRSF14, VAMP5, VWA5B2, ZC3H12A, ZNF517

Column: 41419_2025_7562_MOESM1_ESM.docx-61-SIX5
Genes (32): ASAP2, ATL1, BANF1, CORO7, CRB3, ENTPD8, FAM168B, GPD1, GRK2, GUCA1B, HADHB, HMGCR, KANSL1L, KAT5, MRPL38, PABPC4, PEX14, PHIP, POLE3, PVRIG, RANBP1, RPTOR, SGPL1, SLC2A8, SPIRE1, STEAP3, TBCC, TNFRSF14, VAMP5, VWA5B2, ZC3H12A, ZNF517

Column: 41419_2025_7562_MOESM1_ESM.docx-62-ENSG00000169220
Genes (37): APOL6, ARPC4-TTLL3, C1orf141, CAMKK1, CAPNS1, CIBAR2, COG2, COMTD1, DHX40, EPO, FOSB, FPGS, G6PD, GHDC, GOLGA2, HBP1, HDIP1, HSPA14, IFI30, JUN, METTL9, MPHOSPH10, PDCD2, PGA5, RIBC1, RUNX1T1, SNAPC3, SSH3, TMEM116, TNRC18, TSSK3, TWNK, UBALD2, VPS45, ZNF628, ZNF786, ZW10

Column: 41419_2025_7562_MOESM1_ESM.docx-62-RGS14
Genes (36): APOL6, ARPC4-TTLL3, C1orf141, CAMKK1, CAPNS1, CIBAR2, COG2, COMTD1, DHX40, EPO, FOSB, FPGS, G6PD, GHDC, GOLGA2, HBP1, HDIP1, HSPA14, IFI30, JUN, METTL9, MPHOSPH10, PDCD2, PGA5, RIBC1, RUNX1T1, SNAPC3, SSH3, TMEM116, TNRC18, TSSK3, UBALD2, VPS45, ZNF628, ZNF786, ZW10

Column: 41419_2025_7562_MOESM1_ESM.docx-63-ENSG00000198816
Genes (29): ARHGAP22, BKGD, DHCR7, DMAC2L, DVL1, FAU, FIP1L1, GCDH, INHBE, LANCL1, LOC102724159, MED7, MUL1, MYH14, NEDD9, NT5C3B, PSENEN, RPL13, RPL26, RPL34, RTN4R, SS18L2, TIMM9, TIMP1, TMEM88, TRIM59, TXNL4A, ZDHHC7, ZNF646

Column: 41419_2025_7562_MOESM1_ESM.docx-63-ZNF358
Genes (28): ARHGAP22, BKGD, DHCR7, DMAC2L, DVL1, FAU, FIP1L1, GCDH, INHBE, LANCL1, MED7, MUL1, MYH14, NEDD9, NT5C3B, PSENEN, RPL13, RPL26, RPL34, RTN4R, SS18L2, TIMM9, TIMP1, TMEM88, TRIM59, TXNL4A, ZDHHC7, ZNF646

Column: 41419_2025_7562_MOESM1_ESM.docx-64-ENSG00000152382
Genes (29): ATP11C, CCDC12, CEP63, CLSPN, DOP1A, EEFSEC, EFCAB14, FARP2, GATAD1, HMBS, KLC2, KRT8, M6PR, NCKIPSD, NET1, PCED1B, PICALM, RBM41, RBSN, RGS10, RLIM, SERPINB6, SNRNP25, TM2D3, TNXB, YBEY, YLPM1, ZBTB45, ZNF514

Column: 41419_2025_7562_MOESM1_ESM.docx-64-TADA1
Genes (28): ATP11C, CCDC12, CEP63, CLSPN, DOP1A, EEFSEC, EFCAB14, FARP2, GATAD1, HMBS, KLC2, KRT8, M6PR, NCKIPSD, NET1, PCED1B, PICALM, RBM41, RBSN, RLIM, SERPINB6, SNRNP25, TM2D3, TNXB, YBEY, YLPM1, ZBTB45, ZNF514

Column: 41419_2025_7562_MOESM1_ESM.docx-65-ENSG00000068878
Genes (34): AQP6, ARL13B, BCAS4, CORT, DDHD2, DNAAF2, ELMO3, ELP5, FAM168A, GNG12, GSTO1, HIF1A, HMGN3, IMMP1L, MED8, MRPS34, NCOA7, NDOR1, NR1D1, NSUN4, PATL2, PAXX, PLEKHM1, POLR3E, PPP1R14B, PTGES3L-AARSD1, SAR1A, SLC13A3, SLC35H1, SPMIP8, UQCRC2, USP28, ZNF579, ZNHIT6

Column: 41419_2025_7562_MOESM1_ESM.docx-65-PSME4
Genes (32): AQP6, ARL13B, BCAS4, CORT, DDHD2, ELMO3, ELP5, FAM168A, GNG12, GSTO1, HIF1A, HMGN3, IMMP1L, MED8, MRPS34, NCOA7, NDOR1, NR1D1, NSUN4, PATL2, PAXX, PLEKHM1, POLR3E, PPP1R14B, SAR1A, SLC13A3, SLC35H1, SPMIP8, UQCRC2, USP28, ZNF579, ZNHIT6

Column: 41419_2025_7562_MOESM1_ESM.docx-66-ENSG00000131747; 41419_2025_7562_MOESM1_ESM.docx-66-TOP2A
Genes (31): ABCB8, B4GALT3, C1orf21, C3orf38, CNNM2, DYNLT4, EDRF1, EGR2, FCGRT, GLCCI1, GOLGA4, GPATCH2L, HESX1, HYOU1, IFITM5, KPNA4, LPCAT2, NOG, OCRL, PACSIN1, PIK3AP1, PUM1, RPA3, SACS, SLC66A1, SYCE2, TRAPPC9, TRIM5, WASL, WDR7, YIPF5
